Gene lists read by software from the paper's tables and supplementary files (Rummagene). Names were converted to human gene symbols, whatever the organism studied; row order is not kept.

Genes (39): ACACA, ADAMTS9, ADIPOQ, ADIRF, APOE, C7, CAT, CHI3L2, CHL1, CKMT1A, CKMT1B, COL12A1, COL3A1, COL4A1, COL5A1, ECHDC1, EFNA5, ERV3-1, FABP5, FZD4, GHR, GPD1, HP, HPR, HSPG2, ITIH5, LBP, LPL, MAOB, MCAM, OLFM2, PLA2G2A, PPP1R1A, PPP2R1B, PRKAR2B, PRL, RBP4, SERPINB2, TRHDE
Column: ten.tea.2018.0067.nxml--Gene_symbol; Supp_Table1.xlsx-Sheet1-Unnamed_0
Caption: cellular component term “extracellular” (including “exosomal”) were upregulated in response to differentiation (Fig. 6H; **Table 1**)  Genes Containing the Gene Ontology:Cell Component Term “Extracellular” That are Upregulated in ad-Primed ADipose Progenitor Cells (PADS) Compared to PADSpre-PADSCOL12A1COL3A1ADIPOQPPP2R1BERV3-1HSPG2ACACACATLPLECHDC1HPC7RBP4FZD4OLFM2COL4A1PLA2G2ACHI3L2MCAMGHRLBPGPD1PRKAR2BCHL1COL5A1FABP5ADIRFEFNA5PRLAPOEITIH5HPRSERPINB2MAOBADAMTS9TRHDECKMT1BPPP1R1ACKMT1A

Paper: PMC6590775
